Paper: PMC10619880
Gene lists read by software from the paper's tables and supplementary files (Rummagene). Names were converted to human gene symbols, whatever the organism studied; row order is not kept.

Column: pntd.0011689.s002.xlsx-Proteome_Profiler_Array-Proteome_Profiler_Array_Integrated_pixel_densities_normalised_to_negative_control_spots
Caption: Data generated by this study.Integrated pixel densities normalised to negative control spots for the proteome profiler array screen; target analyte and total protein concentrations for each sample in the Tanzanian cohort study; and target analyte and total protein concentrations for each sample in the Gambian cohort study.(XLSX)  Click here for additional data file
Genes (22): TREM1 SERPINE1 IL5 CXCL11 ICAM1 C5 CXCL1 IL18 MIF CXCL12 IL13 CXCL10 IL17A CCL5 IL2 CD40LG CCL1 IL6 CCL2 IL10 IL27 IL4
